Paper: PMC8296366
Gene lists read by software from the paper's tables and supplementary files (Rummagene). Names were converted to human gene symbols, whatever the organism studied; row order is not kept.

Column: ijerph-18-06558.nxml--Gene
Caption: DAT (NM_010020.3), VMAT2 (NM_172523.3), DRD1 (NM_010076), DRD2 (NM_010077), and the reference gene β-actin (NM_007393) (**Table 1**)  Primer sequences (5′ to 3′) and NCBI referencesTHDATVMAT2DRD1DRD2
Genes (5): DRD1 DRD2 SLC18A2 SLC6A3 TH
